Source: Rummagene, which extracts columns of genes from supplementary tables. Genes are given as human symbols even where the study used another organism, and not in the table's order.

Genes (1019): AAMDC, ABCA4, ABCA5, ABHD1, ABO, ACE, ACSBG2, ADAM20, ADAM22, ADAMTS19, ADAMTSL5, ADCK2, ADCY10, ADGRB2, ADGRL2, ADIPOR2, ADORA1, ADTRP, AGAP9, AGPS, AGT, AHDC1, AK4, AKR7A3, ALDH1A3, ALDH3B2, ALDH9A1, ALDOA, ALG8, AMIGO2, ANKEF1, ANKRD26, ANKRD30A, ANKRD31, ANKRD35, ANKRD65, ANKS6, ANO3, ANXA8, ANXA8L1, ANXA9, AP2B1, AP3B1, AP3S1, APBA1, APBB1IP, APOBEC3B, APOD, APPBP2, AQP2, AQP3, AQP5, AREG, ARHGDIB, ARHGEF11, ARHGEF17, ARHGEF2, ARHGEF4, ARID3A, ARL9, ARNT2, ARRB1, ARSA, ASAH1, ASF1B, ASIC1, ASIC4, ASPSCR1, ASRGL1, ATF6, ATG9B, ATP10B, ATXN7L2, AURKB, B4GALT3, BAALC, BAG3, BCAS3, BCL2L10, BCOR, BDNF, BEND3, BEX2, BLACAT1, BLZF1, BMP2, BORA, BRCA1, BRCA2, BRI3BP, BRINP1, BRINP2, BTC, BUB1B, C14orf132, C17orf107, C1QTNF12, C1orf116, C1orf167, C1orf56, C4A, C4BPA, C5orf58, C6orf141, C6orf15, C7orf57, C8orf48, C8orf82, CA12, CA14, CACNA1C, CACNA1F, CACNA1G, CACYBP, CADM2, CADPS2, CALY, CAMK2N1, CAPG, CAPN12, CASD1, CAV2, CBR1, CCAR2, CCDC181, CCDC185, CCDC194, CCDC74A, CCDC74B, CCDC8, CCDC88C, CCDC89, CCER2, CCN6, CCNA1, CCNB1, CCND1, CCNE2, CCNJL, CCT3, CD180, CD70, CDC14A, CDC20B, CDC25C, CDC42EP3, CDCA3, CDH13, CDH18, CDH22, CDH23, CDH3, CDHR4, CDK1, CDK5R2, CEBPA, CELF4, CELSR1, CEMP1, CENPF, CENPL, CEP350, CEP95, CERS1, CERS2, CFAP251, CFAP410, CFAP46, CFHR3, CFI, CHAMP1, CHGA, CHI3L1, CHRM1, CHRM3, CHST3, CIB2, CIMIP2A, CIT, CKB, CKS1B, CLEC18C, CLIC6, CLNS1A, CNGA1, CNIH4, CNKSR3, CNNM2, COG6, COL14A1, COL21A1, COL23A1, COL4A6, COLEC12, COP1, COPA, COPB1, COPG2, COX6B2, COX6C, CPE, CPNE7, CPSF4L, CPT1A, CRAT, CRB2, CREB3L4, CRIM1, CRISP2, CRISPLD1, CRLF1, CRMP1, CRNKL1, CRYBG1, CSMD3, CSPG4, CSRNP3, CTSD, CTTN, CWH43, CX3CR1, CXCL9, CYBA, CYP1B1, CYP2E1, CYP39A1, CYP3A5, CYP4B1, CYRIB, CYTH3, DAP3, DAPL1, DARS2, DCAF6, DCAF7, DCDC2, DCHS1, DCST2, DCT, DCX, DDX59, DEGS1, DEGS2, DERL3, DGAT1, DHRS3, DIAPH3, DIRAS1, DLL1, DMP1, DNA2, DNAJC6, DNER, DNM3, DNMT3B, DOC2A, DOP1B, DPYSL5, DRAXIN, DRC3, DRD1, DSC3, DST, DTL, DTX1, DUOX1, DUSP12, DUSP4, DUSP6, DYNC1I1, DYRK3, DZIP1, E2F1, E2F7, ECE1, ECM1, EDDM13, EDN2, EFCAB10, EFCAB11, EGFR, EGR3, EHD3, ELAVL3, ELAVL4, ELF1, ELN, ELOC, EME1, EMP2, ENDOD1, ENHO, EPHX4, EREG, ERI2, ERRFI1, ESCO2, ESPL1, ETV4, EXOC3L2, EYA1, EYS, EZH2, F3, F7, FADD, FADS3, FAIM2, FAM13A, FAM3B, FANCI, FAR2, FARP1, FASN, FASTKD1, FAT2, FBLL1, FBXL17, FBXO2, FBXO32, FBXO39, FBXO4, FCGR2B, FCRLB, FDCSP, FERMT1, FGF1, FGF13, FGFRL1, FHIP2B, FIG4, FIRRM, FKBP11, FLNB, FNDC4, FOLH1, FOLR1, FOXC1, FOXD1, FOXM1, FSCN2, FSD1, FTSJ3, FUT8, FZD4, GABARAPL1, GABRA2, GAMT, GBP5, GCNT2, GCNT3, GDF7, GDPD1, GDPD2, GFOD2, GGT1, GINS1, GIPR, GJB3, GJB4, GJB6, GJB7, GJC1, GLB1L3, GLI4, GLP1R, GNAO1, GNG13, GNG3, GNGT1, GOLPH3L, GPAA1, GPAT2, GPM6B, GPR12, GPR173, GPR31, GPR37, GPR87, GPR88, GPRASP1, GPT2, GRAMD2A, GRB10, GREM2, GRIP2, GRPR, GSTA1, GSTA2, GSTM1, GTSE1, H1-2, H1-3, H1-6, H2AC11, H2AC25, H2AC6, H2AC8, H2BC11, H2BC26, H2BC5, H2BC6, H2BC8, H2BC9, H3C8, H4C4, H4C8, HABP2, HACD1, HACD4, HASPIN, HBQ1, HCN3, HCN4, HEATR6, HERC6, HGSNAT, HHAT, HHIPL2, HJURP, HLA-DQA1, HLA-DQB1, HMGCS1, HMMR, HMX1, HOPX, HOXB2, HOXC13, HOXD8, HPX, HRK, HROB, HS6ST2, HSPA4L, IARS2, IBSP, ID4, IER3, IFI27, IFI6, IFIT1, IFIT5, IFNL1, IGDCC4, IGF1R, IGFALS, IGFBP5, IL22RA1, IL33, INPP5J, INSYN1, INSYN2A, INTS3, INTS4, INTS7, IQGAP3, IRAG1, IRF9, IRS2, IRX4, ISG15, ISG20L2, ISM1, ITGAM, ITGB3, JPH2, JPH3, KAT6B, KCNC2, KCND3, KCNE4, KCNF1, KCNH3, KCNJ11, KCNJ12, KCNK1, KCNK5, KCNK6, KCTD3, KIAA0040, KIF12, KIF13B, KIF14, KIF20A, KIF23, KIF4A, KIF5A, KIF5C, KIFAP3, KIFC1, KIRREL1, KITLG, KLF17, KLHDC9, KLHL35, KLK10, KLK5, KLK7, KNTC1, KRABD3, KRT13, KRT18, KRT23, KRT24, KRT35, KRT6A, KRT8, LAIR1, LAMA2, LAMC2, LAMC3, LARP6, LCAT, LCN12, LCP1, LDHC, LGALS3BP, LGALS7B, LIG1, LIG3, LINGO2, LMNB1, LMNTD2, LONRF1, LOXL4, LPGAT1, LRAT, LRATD2, LRP2, LRP5, LRRC14, LRRC45, LRRC59, LRRC63, LRRC8E, LRRK1, LRRN1, LRRN2, LRRTM2, LTB4R, LTB4R2, LTO1, LURAP1L, LY6D, MACROD1, MAFF, MAG, MAGEC2, MAGI1, MALL, MAP3K3, MAPK8IP2, MAPT, MAST4, MCMDC2, MDK, MEGF11, MET, METTL13, METTL25B, METTL27, MFGE8, MGST3, MID1, MINDY1, MISP, MLLT3, MMD, MME, MMP17, MMP24, MMP7, MPC2, MPDU1, MPHOSPH6, MR1, MRPL24, MRPS30, MSI2, MT1E, MT1G, MT1X, MT2A, MTCL2, MUC15, MX1, MX2, MYBL2, MYCBPAP, MYLIP, MZT2A, N4BP3, NACAD, NAIP, NAT1, NAT16, NAXE, NBPF15, NCAM1, NCAPG2, NCAPH, NDNF, NDRG1, NDRG4, NDUFC2, NDUFS2, NEFL, NEK2, NENF, NEO1, NETO2, NEU3, NEUROG2, NFASC, NFATC2, NFIB, NFYA, NHERF1, NIBAN1, NKX2-8, NLN, NMNAT2, NOMO1, NOX5, NPAS3, NPEPPS, NPTX1, NR2F1, NR2F2, NRG3, NTN1, NTN3, NTN4, NUDT17, NUDT8, NUF2, NUPR2, NVL, OASL, OCA2, OCRL, OLFM4, ONECUT1, ONECUT2, OPLAH, OPRD1, OPRL1, OSCP1, OTUD7B, OVCH2, P2RY10, PAEP, PAIP2B, PAK3, PAK6, PAM, PAQR5, PARD6B, PARN, PAXIP1, PBK, PBX1, PCDH18, PCDHA3, PCDHA6, PCDHB14, PCDHB15, PCDHB5, PCDHB9, PCDHGB5, PCM1, PCNA, PCP2, PCSK4, PDCD4, PDE8B, PDGFA, PDGFD, PDLIM4, PDXDC1, PDZD4, PDZK1, PEG10, PEX11B, PFDN4, PGAP2, PGLYRP2, PHAF1, PHF21B, PHF3, PHGDH, PI3, PIANP, PIGN, PIGT, PKHD1, PKMYT1, PKP1, PLAT, PLCD4, PLD5, PLEKHA4, PLEKHF2, PLEKHG1, PLIN5, PLPP3, PLSCR1, PODXL, POGK, POLQ, POLR3C, POTEI, PPARGC1A, PPFIA2, PPFIA4, PPM1D, PPM1J, PPME1, PPOX, PPP1R14C, PPP1R3D, PPP2R5A, PRAME, PRB3, PRDM16, PREX1, PRKAA2, PRKACB, PRKAR1B, PRMT2, PRNP, PRR16, PRSS2, PRSS35, PRUNE2, PSD3, PSMC5, PTBP2, PTGES, PTN, PTPN6, PTPRN2, PTPRZ1, PTTG1, PUS7, PXMP4, QRFPR, RAB30, RACGAP1, RADIL, RAI2, RAP1GAP, RAP2C, RARRES1, RASAL1, RASD2, RASGEF1A, RASGRP1, RBM38, RBP1, RDM1, REEP1, REPS2, RETN, RFC3, RFX2, RGL1, RGS11, RGS22, RHOB, RHOU, RIIAD1, RIMS2, RIMS4, RIPK4, RIPPLY3, RNASEH2B, RND3, RNF115, RNF139, RNF175, RNF39, RNF43, RPRM, RPS6KB1, RRM1, RSPO1, RUMY4, RYR3, S100A14, S100A16, S100A2, S1PR5, SAMD5, SAMSN1, SARDH, SBSPON, SCAMP3, SCAND3, SCCPDH, SCG2, SCGB3A1, SCN2A, SCN2B, SCN3A, SCN3B, SCUBE2, SDHC, SDK2, SEC23B, SELENBP1, SELPLG, SEMA3B, SEMA4A, SEMA6A, SEMA6D, SERHL2, SERPINB5, SERPINF2, SESN3, SETBP1, SETDB1, SF3B4, SFXN4, SGSM1, SHC4, SHROOM1, SIMC1, SIX3, SKA1, SKA3, SKOR1, SLBP, SLC12A5, SLC16A11, SLC17A5, SLC18A1, SLC19A2, SLC1A1, SLC1A2, SLC25A27, SLC25A41, SLC27A6, SLC2A12, SLC34A2, SLC37A2, SLC39A4, SLC45A1, SLC49A3, SLC50A1, SLC5A8, SLC5A9, SLC6A11, SLC6A14, SLC6A15, SLC6A3, SLC7A8, SLCO4C1, SLIT1, SLPI, SMAD9, SMARCA1, SMARCD2, SMC2, SMCO3, SMCR8, SMIM10L2A, SMIM24, SMIM31, SMIM32, SNRPB, SORCS1, SORD, SPAG17, SPAG5, SPATA13, SPC24, SPC25, SPCS2, SPDYC, SPINK4, SPINK5, SPMAP2, SPMIP5, SPOCK3, SREBF2, SSBP3, ST8SIA2, STC1, STK26, STK32A, STK39, STOX2, STRIP2, STX1B, STXBP6, SUB1, SUSD2, SUSD4, SV2A, SYP, SYT1, SYT8, SYTL2, TACC3, TADA1, TAGAP, TARS2, TBC1D3L, TBL1X, TBX1, TBX3, TCEAL2, TCEAL7, TCF19, TCF23, TDRD3, TDRD6, TDRKH, TEKT4, TENM2, TENT5A, TERF1, TFAP2A, TFF1, TFF2, THBS3, THOP1, TK1, TM9SF2, TMCC3, TMEM106A, TMEM120B, TMEM121, TMEM145, TMEM254, TMEM59L, TMEM64, TMPRSS2, TMPRSS6, TNC, TNFSF13, TNN, TNS4, TOP2A, TP53INP1, TP63, TPX2, TRERF1, TRH, TRIB3, TRIM2, TRIM29, TRIM3, TRIM31, TRNP1, TRO, TROAP, TRPM5, TSPAN8, TSPYL5, TSTD1, TTK, TUBA3D, TUBA3E, TUBD1, TUFT1, TUNAR, TXNDC16, UAP1, UBE2C, UBN1, UBXN8, UGCG, UNC5C, USP44, UVRAG, UVSSA, VAV3, VPS37A, VPS50, VSIG10L, VSTM2A, VTN, VWA1, VWA5B1, WDR86, WEE1, WHRN, WLS, WNT3, WTIP, XK, XRCC3, XRRA1, YBX2, ZAN, ZBTB37, ZC2HC1A, ZCCHC12, ZDHHC15, ZFAT, ZIC2, ZIC3, ZNF185, ZNF257, ZNF300, ZNF334, ZNF43, ZNF471, ZNF521, ZNF534, ZNF541, ZNF544, ZNF608, ZNF662, ZNF667, ZNF726, ZSCAN18
Column: mmc2.xlsx-Sheet1-gene_name

Paper: PMC11866513
